Gene lists read by software from the paper's tables and supplementary files (Rummagene). Names were converted to human gene symbols, whatever the organism studied; row order is not kept.

Genes (18): APOE, AQP4, BCL11B, CLU, CRYAB, EDNRB, EGFR, GAD1, GFAP, HOPX, MAP2, NES, PROX1, PTGDS, SCGN, TSC1, TSC2, VIM
Column: 41586_2026_11054_MOESM11_ESM.xlsx-Fig_5y-Unnamed_1

Paper: PMC13808909
